Paper: PMC12132278
Source: Rummagene, which extracts columns of genes from supplementary tables. Genes are given as human symbols even where the study used another organism, and not in the table's order.

Column: media-2.xlsx-Table_S4-Table_S4_Common_differentially_expressed_genes_DEGs_in_UnK_cells_in_organoids_generated_from_both_FNDC4_KO_iPSC_lines_v_s_WT_n_211_in_Fig_5F
Genes (193): OLFM3, KLHL1, NFIX, LINGO2, MEIS2, CDKL5, NELL1, DOK6, HS6ST3, ERBB4, KAZN, HDAC9, NPAS3, FRMD4B, STC2, GRIA1, SEC24D, TMEM163, PBX3, FGF13, CNTN5, TCF4, HK2, COG6, SORCS3, MAML3, HS3ST2, LHX2, KCTD8, SLC24A2, PIK3R3, TENM2, LUZP2, GLIS3, SLC4A4, SND1, SLC2A1, CSMD1, SEMA3A, RBMS1, EBF3, RBFOX3, FRAS1, KCNT2, CDH11, ROBO2, RBMS3, TBR1, GBE1, ST3GAL1, PTPRZ1, TJP1, CACNA2D2, GRIA2, PFKP, ST18, BCHE, FIGN, ERO1A, NEUROD6, CDH18, NEGR1, FGFR1, PTCHD4, TMTC1, DLGAP1, HECW1, SH3RF3, PGAP1, PDE9A, ADGRL3, CNTN4, FUT9, KCNMA1, GALNTL6, GAD1, ENO1, SLA, VRK1, CDON, THSD7A, GOLGA3, TAF4B, SOX5, CA8, EML1, ITPR1, NBEA, SLC1A2, MPPED2, CSMD3, OPCML, TRMT9B, KDM4C, PDZRN3, KCNQ3, MAP7, PTPRM, SAMD4A, ARPP21, PDK1, FOXG1, UNC5C, SPOCK3, FHIP1A, MYO5B, ADCY8, CDHR3, INSIG2, PTCH1, ZFPM2, ADAMTS3, PCDH15, EFNB2, GAREM1, CLVS1, LRRTM4, PFKFB4, NRXN3, ZNF385D, RORB, P4HA1, VAV3, CACNA2D1, PLXNA2, PDE1A, GREB1L, SCFD2, NTRK2, CTTNBP2, DLG2, KCNH7, GLRA2, GPC6, PLOD2, SLIT1, TSPAN5, PSD3, LRRC4C, NFIB, XKR4, RTN1, PHACTR1, RAI14, TAFA5, PRKCA, ZNF521, MALRD1, RORA, PDGFC, KLHL29, LIN7A, GRIA3, NHSL1, FAT4, SYNE2, GAD2, CNTNAP4, SLC44A5, PCDH9, EBF1, RIMS1, NFIA, COL4A5, TENM4, MPDZ, BCL11B, BCL11A, CECR2, MDGA2, PLXND1, BCAT1, CORO2B, KCNB2, SLCO5A1, MCF2L2, EPHA7, TMEM108, GRID2, HILPDA, LRFN5, COL4A6, CAP2, PLPPR1, NELL2, TMEM45A, NLGN1, SLC35F3, PPM1H, RIMS2, KCNH8, ABTB3, PHACTR3
